Paper: PMC8458040
Gene lists read by software from the paper's tables and supplementary files (Rummagene). Names were converted to human gene symbols, whatever the organism studied; row order is not kept.

Column: ccid-14-1271.nxml--Gene_Symbol
Caption: RFV3-treated cells. RFV3 demonstrated gene expression consistent with known PPAR-α transcriptional profiles shown in **Table 3**  Description of 36 of 96 Significantly and Near-Significantly Modulated Genes. Fold Change vs Control for Each Gene on the PCR Panel. Modulation of Gene Expression by RFV3 vs Glycerin Negative Control Expressed as Fold Change (FC; Up- or Down-Regulation)KRT1KRT5KRT6BKRT17CASP1TIMP1FGF2IL6SERPINE1FOXO1PLAURHGFHSF1VEGFAAQP3CDH1LCE1DPANX1PDCD6CERS3POT1S100A8S100A9SIRT1SMAD2TERF2TFAMTFB2MTGFB1TLR2TMEM135TMEM33TOLLIPTXNIPFLGTNF
Genes (36): AQP3, CASP1, CDH1, CERS3, FGF2, FLG, FOXO1, HGF, HSF1, IL6, KRT1, KRT17, KRT5, KRT6B, LCE1D, PANX1, PDCD6, PLAUR, POT1, S100A8, S100A9, SERPINE1, SIRT1, SMAD2, TERF2, TFAM, TFB2M, TGFB1, TIMP1, TLR2, TMEM135, TMEM33, TNF, TOLLIP, TXNIP, VEGFA
